Source: Rummagene, which extracts columns of genes from supplementary tables. Genes are given as human symbols even where the study used another organism, and not in the table's order.

Genes (11): IL18 IL10 TJP1 FFAR2 NLRP3 STAT3 HCAR2 BCL2 IL6 FFAR3 GSDMD
Column: 40104_2025_1262_MOESM1_ESM.docx-4-Antibody

Paper: PMC12395920
